Paper: PMC10312719 (part 3 of 5)
Gene lists read by software from the paper's tables and supplementary files (Rummagene). Names were converted to human gene symbols, whatever the organism studied; row order is not kept.

Column: media-1.xlsx-Interneuron-gene
Caption: (Figure 3F). CSIDE then provides differential expression results split for each individual cell type (**SI File 1**)
Genes (1506): COPS4 PTPMT1 CHID1 GIT1 PCNP USP11 RPN2 ZNF358 STIP1 PI4KA OLA1 MAPK8IP1 BAG6 HERC1 SIGIRR FBRSL1 MPV17 HDHD2 ATG13 MARK4 HIKESHI MYCBP2 KIAA0319L STX7 PPP1R11 PCM1 VMA21 SH2B1 TMEM208 TTC1 CISD3 LSM3 SMIM26 SUPT5H MACROH2A1 MTCH1 PTPA SNCB PSMB6 RUNDC3A PTPRF REPIN1 DNAJC5 YWHAB ERVK3-1 DPM3 MRFAP1 AKT2 SCG2 NDUFA5 NRBP1 ATXN7L3 CALY TCP1 ATOX1 STRAP NUCKS1 NGRN FBXL16 RBM39 OGT SPART PDAP1 PSMD4 SCYL1 TMEM183A STK11 PRAF2 MPRIP ATP6V1G1 TAF7 TMEM59L THRAP3 B3GAT1 MRPL51 TOMM5 SAFB SRP68 PPP1R1A MKRN1 PJA2 OXR1 PGRMC1 MAPRE2 WDR82 SERBP1 ENOPH1 DLD SLC4A3 TCEA1 HPCAL1 MT-ND4L PSME3IP1 GABBR1 NSD3 PRRC2A TBCA NUCLEOLIN MYL6B GRHPR SLC39A13 GTF2A2 JTB EIF1AX VPS4A REX1BD ATP6V1A UBE2L3 INTS10 CHMP5 PCBD1 IPO5 TRAP1 MAP2K2 PARK7 IRF3 NDUFS2 CIZ1 PRDX5 CALM2 FH EXOSC6 SMARCA2 PTPRN2 SNRPD1 SGTB GAK HSPA12A BANF1 RTL8C TIMM17B RAPGEF1 SPTBN4 IGF1R DNAJC6 NLGN2 NR1D1 RSL24D1 MTDH EMC4 PSMB7 PFDN6 DTX3 HMGN3 MRPS11 ATP2B1 NCOR2 KXD1 CMC2 DYNC1LI2 RAB2A H2AZ2 COX11 SKIC8 SSBP4 SCAF11 BTF3L4 BAP1 DNAJB14 DYNLT2B SUGP2 MRPS26 AGAP3 BUD23 LARP6 CAPZB TMEM259 NUTF2 EWSR1 IST1 BABAM1 ZFR HIGD2A EMC10 ATP6V0C PMM1 MRPL33 ARHGAP23 FUBP1 DNAJC19 MZT2B MRFAP1L1 TTC7B KCTD2 CLPP DCTN2 TMEM63B PNMA8A TRAPPC3 ANKRD13D ZMYND11 LAMTOR4 B3GAT3 PAFAH1B1 COX17 FMC1 PSIP1 DENND5A CFL2 SKA2 SPAG9 ST3GAL5 CLASP2 DNER MRPL21 ANAPC11 TMEM130 BUD31 DNAJC8 TIMM23 LSM4 RTL8A CKAP5 YARS1 RTCB CHMP1A SMDT1 SRSF9 SNX17 PPIE SLC22A17 LSM1 NENF CAMSAP2 RANBP1 BAZ2A PIP4P1 IRF2BP2 RAF1 USP14 ADD2 AKT3 ANAPC5 BECN1 DYNLRB1 ATP5MG UBTF TERF2IP SF3B3 AAK1 MGARP ACADM NPTN PLEKHB2 PGP STX16 ASMTL SCOC MT-ND5 RAB3A FXR2 BRWD1 SNRPA1 HIPK1 CRELD1 CYB5B ATP6V0A1 NDUFA8 ZC3H15 AP1M1 EIF3F SNRK POLR2J ZNF483 SYT11 GOLGA8A SPAG7 SSU72 PPM1K GABARAPL2 UBL5 CHCHD1 GOLM1 RAB18 PARP6 SDHA SIX3 MRPL20 SNX1 CKAP4 SF3B1 ILF3 DDX24 RAB11A CWC15 SCAND1 CDC123 SPIN1 MBD3 CAMK2N1 KPNB1 PSMD14 GNAS DNM1L DYRK1A RAB31 CUTA MRPL24 MAX RUSC2 RANGRF NUDT14 COX4I1 METTL26 MAGEF1 SSRP1 CLSTN1 KIAA0232 PDZD11 DRG1 LTAP1 SPTAN1 FDX1 OGA NDRG4 TMBIM6 PPFIA3 ULK3 HIF1A FLOT1 CREBL2 INPP5J DGUOK CDK16 IPO9 EMC3 RABL6 COPRS ALDOA CAMK2D COX6C GSK3B TOLLIP PLEKHA6 MRPL17 ARCN1 MRPL41 UBXN1 PDK2 HNRNPUL2 PUM1 CLASP1 SLC30A9 SLC25A4 CHMP2A HUWE1 SEPHS2 MMP24OS DPYSL4 HNRNPR TPM3 MAZ ARHGEF12 PRKCB SEM1 LUC7L ATP5F1B IPO13 USP5 SAE1 SS18 ATP6V1B2 TCEAL2 YWHAQ FAM168A NDUFA10 UQCRC1 PSMA5 ATP6V0E2 COPS6 SMARCA4 CHMP3 CSDE1 BCLAF1 APBB1 NDUFAF8 GPS2 CFDP1 CDC42BPA HNRNPK LRPAP1 CDKN2D IGIP MAST1 DNAJA2 GAMT LDHB TRIM37 SF3B2 WRNIP1 MKLN1 SNRNP25 MAPK9 TCEAL7 NKTR RTF2 SMPD4 PPP4R3B FBXL5 SUMO2 CHCHD2 EIF4G2 YY1 KIAA1191 PSMA1 VDAC3 MOB2 G3BP1 ARFGAP1 COA1 NRSN2 MAP3K13 CIC MIF STUB1 GTF2I DPM2 POLR2B SKP1 GNA11 DAZAP1 SEZ6L2 EPS15 NAPB SRSF1 IQSEC1 H1-0 TMEM245 BOLA3 YIPF4 HSBP1 NIPSNAP2 CERK WDR13 WBP2 SUPT16H ATXN7L3B ARHGEF7 TRIR DHX30 TANC1 TMEM222 TMEM127 WASL FKBP4 HNRNPA2B1 SSB CISD2 NSMF NOL7 PSMB2 TNPO1 NAXE TRIM44 HECTD4 ATN1 PSMA4 DMAC1 HACD3 PPM1A WDR6 IDH3B MED29 ATP5MC1 SNX5 VPS51 RPAIN YIPF3 PFDN4 USF2 MXD4 CSNK1A1 SRSF11 ATP5PF BOD1 GAPDH CLTB DCAF11 TSNAX SSBP3 ZNF428 TMEM160 NSA2 PLEKHJ1 PSMB4 SPCS3 ATPAF1 TBL1XR1 DCTN6 IDH3G SYNJ1 ZMYM2 CBX5 TUFM CISD1 C18orf32 ARHGAP21 TMEM9B SAFB2 SNRPE EI24 PTN YIF1B RAB11B DUSP26 RAB1A HNRNPDL HECTD1 CDC50A HINT2 UBE2V2 POGK NAA20 BLCAP ANK3 PRPF6 SRRM2 PCBP3 NAP1L1 EEF2 CTSA FAM50A NEDD8 M6PR VEGFB RAB5B FOXN3 MPC2 NDUFB7 MECP2 NDUFB10 LSM10 MOAP1 PPP5C MRPS24 XRCC5 TPRG1L CDC37 TM9SF3 SUMO1 HGS PRRC2C NPEPPS MLLT6 LRPPRC POLR2E NDUFC1 SYF2 VPS26B FRY GLYR1 SUPT6H NDN STMP1 SMIM14 ZNF706 CSKMT SMARCD3 PPP1R2 CUEDC2 SREBF2 AIG1 CKB ATP2B2 CDC16 ZRANB1 RUSC1 TTC19 EIF1B RNF145 SRM UBE2H WASF3 YWHAZ RORB NDUFAB1 DNM2 TSPAN5 C12orf76 GTF3A KHDRBS1 GNAZ RPA1 PSMD7 AKAP6 ITFG1 MTX2 STXBP1 ZBTB38 PSMD12 RBM5 PCP4 PPME1 COX8A MRPL55 NUDCD3 FASTK AP1B1 DVL3 GOLGA2 RNF126 MPC1 ATP6V0B ANKRD11 PNN TRPC4AP ADAR DEAF1 TIA1 SENP6 SF3B5 PIP4K2B LANCL1 TRMT112 P4HTM SEC62 TMED10 NUDT16L1 TSR2 ZRANB2 TMOD2 NACA SYT1 HNRNPC POLR2I ZFYVE27 GNPTG VDAC2 PSMC5 DCAF8 HRAS FAM219B LARP1 YTHDC1 SMIM13 CELF1 SNRPC UBL3 NPLOC4 LMO4 UBQLN1 SLC24A2 RBBP4 COX5A EIF3M CSNK1E CAMLG ELAVL1 VPS28 DNAJB2 DGCR2 WIPI2 ATP5ME ECHS1 STK35 SSNA1 CD47 ARF5 CSE1L FBXW11 PTPRA MORN2 GLG1 C9orf78 ATP6V1C1 EFCAB14 HP1BP3 ADGRL1 PTGES2 FBXO9 UQCRC2 UBE2Z FLYWCH2 FAIM2 TRAPPC5 UBE2K TAF9 MTFR1L NDUFC2 SLC9A6 CDC42 ANP32A PPFIA2 CSNK1G2 GORASP2 COPZ1 FBXO11 ESRRA NDUFS1 RPS6KA2 NDUFB11 UBE2G1 SPG7 CLTA RALY PRPF19 DYNLL2 MBNL2 DLGAP4 EIF4G3 CGGBP1 UBE2J2 RBPJ LRRC47 PSMD13 CSNK2A1 SLC25A46 SYNCRIP PIGS PACS2 NDUFV1 ATP5MC2 CHD3 ABHD10 RERE TAGLN3 SRP19 MAPK8IP3 UBE2E2 VPS13C CCDC92 PPM1B UBR5 MRPS7 TNPO2 PHYHIPL HLF SERINC1 YY1AP1 GPRASP1 FAM32A PEPD PSMC3 MRPL57 CLEC11A ACTR2 XRCC6 EXOC7 ADRM1 ELOC KDELR1 FAM168B TMEM33 BLTP1 SUN1 HTRA1 GSK3A ACTR10 CLIP3 AARS1 EIF2A RGS3 GTF2H5 PSMC1 CNIH1 SSBP2 RRAGA ATP5PB FEM1B IDH3A LMBRD1 CBX7 CAMK2N2 RBM4 NDUFS5 PEA15 NDUFS7 FBXO21 TMX4 PCDH9 G3BP2 EIF4E MEAF6 UGP2 MTPN PAX6 GNG7 RBM42 VAT1L WAC PRELID1 IFI27L1 RAD21 BLOC1S2 SOD1 CD320 COX20 TIMM10 ARFGAP2 JKAMP AP3D1 NOMO1 NUDC USP47 ATP6AP2 SRP72 SHTN1 IMP4 MRPL4 LAMTOR1 NUBP2 MRPL2 H1-10 MRPS34 MRPL22 THRA MTIF3 VAPA TIMM8B CCT5 COX7C RCOR3 EIF2S2 MAPRE3 RXRB ATP9A SELENOF POLDIP2 MAGED1 MZT2A CCDC12 LGALS8 CMPK1 RBBP7 LAMTOR3 TUBB2A NAA38 HNRNPU PNKD PPIA COPG1 SRSF4 SNRPF ACP1 CPEB4 SAT2 STAG2 MRPS33 NISCH ATP6V1F INTS11 TNIP1 NCKAP1 ARL8A ARPC5L ABI2 GDAP1 PRKACB PTPRG TNKS2 RING1 SLC41A3 PSMD8 UBAC1 GGNBP2 AP3S2 POGZ CDIP1 SCAMP5 OTUD5 ANAPC13 NFASC MAF1 PTOV1 PSMC4 PSMB1 MAPT PSMF1 NDUFV3 PRMT1 GTPBP1 PPP1R7 EID1 TIMM13 NDUFS4 HDDC2 TRIP12 MVD ZBED11 NCBP2 PPP2R2D LARS1 MED4 ATCAY TCEAL8 DCTN5 RAD23A NDRG1 PDXK PPP1R12B ARL2 PALM OBSL1 CTBP1 HCFC1R1 PDXP USP22 PKD1 ANKRD40 SNU13 HDAC6 CAND1 FBXL15 UPF3A TMEM167B HMGN2 DHPS SUMO3 C1QBP SCARB2 TM2D3 COPB2 CYFIP2 B4GAT1 NUMA1 OGFR EPN1 RNASEK PCYOX1 UBE2M GANAB EIF2B5 LAMTOR5 MARK3 DPP7 MLLT1 TGOLN2 API5 COPS9 SYNE1 MRPS21 MRPL18 ENY2 PRKACA NDUFA2 ABAT FUNDC2 SV2A BEX2 CXXC5 BEX3 YWHAG STT3B KDM3B SF3A1 SNRPD3 ZNHIT1 POLR2G NDUFA3 YPEL3 CARTPT CMAS SPRYD3 CLPTM1 TIAL1 NDUFA9 TSPYL1 SNRPD2 MORF4L1 UFC1 LINGO1 ACOT13 RAB6A TCF25 TRAPPC6A CPLX2 ECSIT PIN4 SEC16A NT5C C19orf53 APBA1 CABP1 ATXN10 PAM16 NR1D2 NAP1L3 DEF8 RETREG3 GDI1 COX7A2L GPI TMEM106B CHMP4B RNF5 CA11 COA3 PER3 N4BP2L2 KMT2A ADARB1 CFL1 TUSC3 EEF1A2 AKAP8L NAP1L5 DUT C11orf58 CLCN4 NAA10 TSR3 USP33 RPRD1A NAGK PVALB APBA2 ARFIP2 CRMP1 SUGT1 BMI1 MKKS DDHD2 NUDT3 PPP2CA RSRC2 PIP4P2 SNRPN ARHGAP35 RBMX NDUFA11 LDOC1 RNF157 RB1CC1 RABEP1 MT-ATP6 NAPA MT-ATP8 ERI3 SSR1 CTSF PSMD1 SUCLA2 NTRK2 CASC3 MCF2L PAFAH1B2 UBE2D2 DHX9 BAD ATP6V1E1 SDHC KLHDC3 IER3IP1 TSC2 PHPT1 SPCS2 PITHD1 GHITM CS PREPL CUL3 AKT1 CUX1 TTC9B TXNDC15 DDX17 LONP1 HNRNPA3 ZYG11B MDH2 NREP COPE OCIAD1 NDUFS6 NDUFA12 STX8 YWHAE NDFIP1 KIF1A RPS19BP1 CCT6A ZFTRAF1 MRPS18B MAGOH GTF2F1 NBEA SMARCB1 TUB PTPN11 GNPAT DCTN1 FARSA ETFB PPP2R5B MAPK1IP1L BNIP3 PRKAR1A PRKCZ PDCD5 TMEM141 ATP5MC3 ELAVL3 ATP6V1G2 SND1 MACF1 ACYP1 PSMD6 ETNK1 HDAC2 WDR83OS POLR2K WNK1 BCL2L2 RBCK1 CELF4 BEX5 ATG9A PHC1 PCMTD1 COX7A2 UPF1 CSNK1D CCNL2 ZER1 PRPF8 RPA3 COQ4 PMPCB RCN2 SNF8 ACSL3 CNBP RNF146 SURF1 NSF LPL MFN2 ZNF32 ARF1 NECAP1 TRIM8 ARID1B PRKAR1B COPS8 CIRBP TAOK1 PUM2 CNTNAP2 CDK5R2 ABHD17A TSPAN7 PHF20 ACYP2 LUC7L2 DCTN3 BSCL2 LNP1 HDGFL3 RANGAP1 POLR1D PFDN2 MSRB2 AKTIP NDUFB9 DBP USO1 CNTN1 CCM2 NARF XPO1 AIP NAB1 GAD1 PPP3CB MRPL34 SMIM7 ARMCX3 SEC61G GDI2 NDEL1 SDR39U1 DEXI SERP2 LPIN1 PSMG2 ISCA1 CHCHD5 WSB2 DMTN SLC25A3 NCAM1 ATP5MF WDR33 UBA1 KIF5C ZEB2 PFKM RANBP2 TUBGCP2 BEX1 SRPRA DNAJC10 LNPEP STX5 KAT8 AFF4 NDUFB2 PSMB5 SET PPP6R2 TAX1BP1 TRAPPC12 KIF5B RNF167 CCDC88A PNISR DDX6 LETMD1 NAPG PTGES3 CNRIP1 NUDT21 CDC42EP4 HSPA13 CCT7 RAB1B CNPY2 SMIM29 ELOB ANAPC15 MTURN MSL1 PRP4K PA2G4 SLC25A36 SLC6A1 AGPAT1 SMIM19 MADD ZMIZ1 SLC39A6 HNRNPD UBE2QL1 TTC3 NDUFB6 SELENOT ARF3 HSF1 ATG4B MTCH2 DNAJB6 WASHC3 AP2M1 CPSF6 MAPK8IP2 AP2A2 C1orf122 HABP4 DNM1 FAAP20 CHTOP PSMD3 SNRNP70 GRSF1 MRPL43 CPNE1 TOMM70 HDAC5 NHP2 PSMB3 CSNK2B TFG LSM5 ASPNAT SYNPR SNRNP200 THOC7 CCDC85B DCXR PPP1CC PIGT SEC23A SCAP RBM17 PSMD2 JCAD PSMA7 FEZ1 RBFOX2 STK25 SRRM1 AASDHPPT MANBAL MSI2 NBR1 VPS26A COPS7A MT-CYB DPY30 POLD2 BEX4 SUCLG1 ACAP3 CTBP2 PPP2R1A ATP6V1D MAB21L1 ACOT7 NT5C3B UBE2G2 PGAM1 TARDBP CLIP4 CLCN6 RAN NUDT16 NDUFA13 ABHD8 KEAP1 AP2A1 COMMD4 GPR162 AKAP11 DIRAS2 IGSF8 EIF4H PDCD6 TUBA4A PFDN1 AFDN NRIP3 GAS6 ARGLU1 SHARPIN UBE2Q1 PRRC2B TRAPPC4 SON ERP29 RNF220 PRKDC WBP11 HSD17B14 CHD2 TCEA2 UBXN6 SYBU TOMM22 MRPL10 AP2B1 SDHB AKR1B1 APC PAPOLA RNPS1 GALNT1 MAPK1 ARLN TOMM20 OSBPL2 PSMD11 HMGB1 RETREG2 HARS1 MED15 GBF1 LUC7L3 NONO ATP2C1 LIN7B KTN1 PEX19 ARL2BP ARFRP1 DDT GPR12 ENSA HIPK2 PPP6R3 PDHB CBX6 SLC25A1 USP34 PEF1 ANK2 PNMA1 ZNF207 ATXN2L RAB14 QRICH1 RBX1 WASHC1 COPS5 SYN1 STMN1 ANP32B SGTA OTUB1 GPS1 IK KIAA0513 PURB DIRAS1 UBE2I MRPL28 SMARCA5 CENPX IARS1 PCSK1N CCT2 UBR3 CHLSN CCNDBP1 PLEKHA3 NDUFS3 FAM120A SLC12A7 RAP1GAP LCMT1 CCNI NRXN3 IDS BPNT2 FBH1 PI4KB POP7 NBDY PACSIN1 ZBTB4 PABPN1 BASP1 SMARCE1 RIC8A ZBTB7A YPEL2 DPYSL2 RBM25 CALB2 HSD17B12 TMEM167A VPS29 KIF3A EIF4A2 PRMT2 NDUFB8 SZRD1 UROS SCRN1 PSMC6 MLF2 PPP1R12C GLRX3 JAGN1 LSM2 MRPS18C DYNC1I2 ARID1A TCEAL3 ZNF580 RNH1 AKIRIN1 MT-ND1 GLRX5 OPTN NDUFAF3 NDUFA6 KIF1B CAMTA1 FNDC3A PAIP2 H3-3A CANX RBM10 VPS39 DVL1 PSAP MRPS23 FKBP8 TXNL1 CALCOCO1 EBNA1BP2 EDF1 RNF187 MAP7 ATRX MRPL12 ZFAND3 TUSC2 LAMTOR2 CEP15 MAP7D1 KPNA1 PIP5K1C SLC25A39 PIN1 TZMP1 MAN2C1 RHOQ HAGH SCD5 SPSB3 COA5 EPM2AIP1 FYTTD1 COPA MTUS1 GPBP1 HMOX2 CCDC47 CRY2 GRIA4 SF1 MOCS2 GSTA4 FBXO3 AAMP

Column: media-1.xlsx-Melanocyte-gene
Caption: (Figure 3F). CSIDE then provides differential expression results split for each individual cell type (**SI File 1**)
Genes (1041): CWC15 HADHA NR1H2 SERPINB6 FBXL3 GSPT1 ALKBH5 RPLP2 PSMA5 TFG GPS1 WDR45 RAB6A FEM1B UBA52 NDUFS4 EPS15 PPIE RUSF1 PRPF31 NDUFA11 CLDND1 MRPL32 LRRC75A CCNL1 BECN1 MTCH1 XBP1 CTSF CRTAP PFDN5 RPSA RRAGD ALDOA EIF4G1 PPP4C FYN ARHGDIA IPO9 SUB1 PSMD3 NDUFAF4 EIF4B DCT NEU1 ADRM1 CIAO1 GOLGA2 MAPK1IP1L PSMB2 CAPN1 MTFR1L H2AZ1 TOMM20 OSBPL9 POLR2B GPR143 FBXO7 ANKRD40 HMGA1 UBE2N BCL7C AHCYL1 AK3 TAF10 NELFE IARS1 SORT1 QSOX1 NDUFAF3 H3-3B ZMYND11 RNASEK LRRC47 KLHDC3 HGS RPL6 WAC KIAA1191 HNRNPD HNRNPA3 EXOC7 SNRNP70 RNF114 QRICH1 HDLBP UBE2D3 FUBP1 DYNC1LI2 MT-ND4L C6orf62 PSMA2 TRA2B ERI3 PSMC4 PHB2 TSPAN4 SS18 CLCN7 PRKAR1A CTNNB1 EIF3D CBX7 FAM89B NGRN HIGD2A PSMC1 SZRD1 HMGN2 SRRM2 SUN1 GLRX3 SMS LGALS3BP WDR33 NFE2L2 SAP30BP GNG10 TAF9 RSRP1 DCAF8 HNRNPA0 TM2D1 CCT5 DHX30 NUFIP2 TMEM259 SAT1 EMC2 RSL1D1 CHLSN CIC SERPINE2 ANKRD11 CSNK1A1 PSMB7 RPP21 BLOC1S2 FAU NEDD4L UQCRC1 PSMC6 UBE2A ATP2A2 EIF1B PHF10 RPS7 NAA20 SRSF10 LPIN1 ATG12 PPP2CB TRAPPC3 GYG1 NAXE HNRNPDL DHX9 G3BP1 SLC25A1 MED29 FSTL3 ETFB SLC38A10 COPB1 POMGNT1 C12orf57 SMARCB1 TRPC4AP RPL5 BRD4 KDSR QPCT MRPL20 TIAL1 SRSF2 NOAZFP MAPKAPK2 HNRNPUL2 FKBP5 CAPN2 NSA2 WDR1 SRM BCL6 RPS21 MFSD12 TIMP2 AP3S1 CPSF6 RNF126 SAR1A WDR13 TRAP1 CALR SNRPB SNRPC ESYT2 NDUFV2 LRPAP1 HNRNPL H2AJ SEC16A EIF3F POLD2 CSNK1E COPS4 UPF1 RPL10A STOML2 LONP2 TRIM63 SIGIRR TOMM7 BTF3 CD99 SDCBP DNAJC4 MED4 RPL3 UBE2M HTATSF1 PSMG2 RPS2 RAB21 RPS9 AAMP VAT1 RNF10 MRPS18C GPRC5B HP1BP3 SRSF9 NISCH RPS3 DCTN6 RPL22 JAGN1 RETREG3 MXI1 PDCD4 SMIM26 CTBP1 ATP5PB EIF3A LRPPRC CLK1 HIPK2 MAP2K3 AKR1B1 SLC39A14 HDGF RHOQ CHD2 HEBP1 TMEM222 UBAP1 ZMAT2 ST13 SIRT2 STX5 NPM1 PAIP1 C11orf58 ATRAID MAPK1 CFDP1 RSL24D1 MRPL38 DNAJC7 IMP3 SF3A1 TOP1 SIRPA MARK3 RPL35 CDC123 DNAJC8 ADH5 ITGB1BP1 SQSTM1 LUC7L TPP1 USO1 CD59 ARIH1 TMED10 RPL36 H2AC25 MSL1 TPD52L2 SEC11A LONP1 NUDT21 ARFGAP2 SEC63 ARF1 INTS11 SSBP1 DDX5 GGNBP2 SLC6A8 GLS WARS1 MRPL2 RBM5 RPS16 RPN2 ARPP19 CD2BP2 RPS27 ARFRP1 RBM4 RPS11 LUC7L2 RETREG2 HSPA12A CAVIN1 RPS6 RPL23 SF3B5 PDXDC1 NOLC1 CDIPT GLG1 LAPTM4A NUCB1 GNB2 RBCK1 SYNGR1 AKIRIN1 TM9SF2 TUFM WDR83OS MARCHF6 FBXO11 HDAC2 RB1CC1 RNF7 PGRMC2 NUMA1 S100A13 CCNI TRIM28 ARL6IP4 LSM3 SRSF11 RNPS1 AMZ2 GOLGA7 OAT UBE2B ESD TXNL1 KHDRBS1 WIPI2 BORCS7 GOLGB1 UQCRFS1 EIF3M SND1 LYPLA2 HNRNPA2B1 MRPL22 SSU72 VPS51 CGGBP1 OSTM1 RPS17 ANXA5 RPL23A PEPD DDX39B DHX15 EIF3H PSMD8 ATP5PO GAK ATN1 EIF1AX SUPT5H SNRPA1 UBE2G1 OTUD5 FAM32A MRPL23 ADNP LRRC41 NPTN YY1AP1 SF1 PHLDA1 CD63 SLC7A8 GSTM3 PLS3 MRPS7 TNPO2 PTPRM RPL38 HMG20B UBQLN2 ATP2B4 VMP1 BRK1 SNF8 DDIT3 SDHD ISCU STAU1 CHKB PSMA3 SEC22B CTSA COMMD6 RNF146 BAP1 NDUFC2 RPS29 TARDBP RABGGTB CRK KDELR1 CHMP4B TRIB2 STIP1 TMEM219 RRAGA CAMLG ELOC SEC61G MLANA HIBADH RALY GYPC STX7 VDAC2 HNRNPM WBP1 FBXW5 C19orf53 SENP6 IRF3 RAF1 EIF3G FBH1 HEXA TMX2 CYB5R1 PTBP1 EIF3E RTRAF CDC16 NME4 MBD3 RPL26 HBA1 CREBZF NBR1 ATG4B ATP6V1C1 XRCC5 EEF1G DPM2 SELENOH PNRC2 HBA2 PHF1 PSMC2 BOD1 NBL1 YY1 MARCKSL1 SURF4 SRSF3 TIMMDC1 RPL7 CTSK CSNK2A1 PEX19 RPL17 IGSF8 TNFRSF12A SNX5 ACTR10 PSMD12 GSTO1 EI24 KDM3B COPS2 RNH1 LMNA HSPA9 LAMTOR3 PTTG1IP COX7A2L TRPM1 SLC25A6 USP47 GPS2 IPO7 EIF2B5 EIF1 DNM2 IP6K1 DEAF1 FARSA TBCA SREBF2 PNPLA2 PSMA1 CAPZB PMPCB CIZ1 MT-ATP6 USF2 CYP27A1 LAGE3 WDR26 CLTA FLOT1 PA2G4 COMT NDUFS5 MLLT1 SLC25A3 EEF2 SLC1A4 EIF4G2 SSR1 HNRNPH1 PPP4R3B NCKAP1 EIF2A POLR1D CD47 RHOBTB3 TIMM13 CNOT1 LSM7 AUP1 AP1M1 COPS8 LASP1 SNRPE ARL8B DNAJB6 SRRM1 FAM120A IPO13 DYNLL1 KCNAB2 IGF1R YME1L1 FLYWCH1 HADHB NUPR1 BRI3 SBDS MRPL43 ATP5MC2 TKT RXRB ILF3 RBM42 MAZ RPL36A PSMB4 LSM1 PTEN MLF2 EIF3B CSDE1 SLC6A15 SCYL1 RAN TALDO1 TNIP1 HBB HSPA5 SNCA FLII ETNK1 EBNA1BP2 CNPPD1 RAB1B FXR1 IDH3B IPO5 VCP YTHDF2 PRMT2 PCBP2 LTAP1 HNRNPF RPL8 GBE1 PLEKHM2 ACTG1 ARFIP2 PSMF1 PAPOLA EIF3L CNIH1 RBBP7 HHATL RPL36AL CCT7 FBL DPP7 TOMM22 MARCKS RAB1A WSB2 MT-CO2 MRFAP1 PTOV1 HEXB LITAF TOB2 KXD1 POLR2C MOB2 OTUB1 SLC39A7 SUPT6H EDNRB PTGES3 SSR2 UBA1 RACK1 MED15 PUF60 SUCLG1 GLYR1 NUCLEOLIN WDR82 HSPA13 SERBP1 SUPT4H1 SLC7A5 OCIAD1 ACADVL RPL37 SCAF11 LGMN C14orf119 CLIP4 TP53INP2 SPART PDCD6 RBM3 API5 RPLP0 PARP6 TRAPPC6A TMEM258 AMFR RBM8A NPLOC4 CTTN ARF6 EIF4A2 SLC25A33 UNC50 PCNP MAPK3 CCDC12 ERVK3-1 COPRS SNRPD1 NOSIP STAT2 RPS27L CHMP1A HNRNPK RPL27A ECSIT EIF4H TIMM10 MYO9B HUWE1 MAF1 CEBPB WDR6 VPS26A SMPD4 TCP1 PPDPF CCT2 NDUFA10 NDUFS3 RPL7A UBE2J2 SAFB GPBP1 EIF5 SYNCRIP ADIPOR2 TOMM5 SSBP4 HACL2 RPS14 ENY2 OGFR TTC19 HNRNPR STAT3 POGZ CAPRIN1 SPAG9 ZNF106 NCSTN SSRP1 ABLIM1 YWHAE SPCS2 RPL30 RSRC2 NARF CUL3 ARID1B TFE3 SYNPR DRAP1 ARIH2 VAPA MVP CTNND1 NDUFAF8 CCT4 NME2 SIVA1 SARNP ATP1A1 RPL15 LAMTOR1 FKBP8 CD81 BTF3L4 GPR137B ATXN2L EIF4A1 PPP2CA IAH1 EIF6 CALCOCO1 NUTF2 FAM50A SNRPD2 SRSF6 BABAM1 ZBTB7A TCEAL9 SOX10 SEC31A SET MORF4L1 RAB7A NCOA4 SON VIM TSPYL1 CCT8 EMP1 MBD6 GNL1 NDUFA13 PSMD11 NOMO1 TSR3 PSMD6 MRPL52 PPP1R11 TYRP1 SLU7 TAOK1 ELAVL1 PQBP1 PCBP1 STRAP USP7 WBP11 EWSR1 SNX1 UBE2Q1 EIF3K UBQLN1 SSB CALU SDF4 SGSM3 UFM1 CCDC124 GDI2 PRDX4 POLR2F CTDNEP1 LSM2 BMI1 MDH2 SAFB2 ILF2 GTF2A2 SEM1 DNAJA2 CRTAC1 PABPC4 ATP13A3 CHP1 PPP6R3 RPS15A SUGT1 UBE2I RBM25 AKT1 C9orf78 RPS23 CHID1 UBE2Z UFC1 VMA22 TMEM248 RPS4X PFDN4 GTF2F1 STUB1 RPL14 CHPT1 AEBP1 IMPDH2 GPX3 BCL7B AZIN1 POLDIP2 ATP6V1B2 AP1S2 ATG3 MAGOH OS9 RBM10 RBM39 HECTD1 STK11 PIGT CDK2 RPL13 KRT10 SRSF5 AK6 RPS25 ECH1 N4BP2L2 ARPC1A CSE1L GSK3A HNRNPAB AKIRIN2 PSMD4 VPS28 FAM91A1 WNK1 SF3B6 METTL9 RPL39 HNRNPU DYRK1A GABARAP SNX17 RNF181 ATF4 TSPYL2 G3BP2 NDEL1 NUDC RPL24 TOR1AIP2 MRPS15 KIF5B SF3B1 TOLLIP GLRX5 ETFA GOLPH3 HNRNPH2 ATP6V0D1 PIP4P1 JTB SUMO3 ZNF207 MORF4L2 CMPK1 HNRNPA1 STARD10 NOP53 TSG101 NRBP1 SHC1 UBE2L3 CREBL2 SNRPF CYGB RAD23B CNBP ARFGAP1 ETF1 RPS10 DDX42 RTCB MT-CO1 DUT GPAA1 UBE2D2 APH1A PSMA6 PUM1 RANBP1 PHB1 PDCD6IP PFDN2 AMD1 DVL3 SLC25A5 SLC39A6 CCNDBP1 DVL1 ZNF358 PPP6C PSMC3 P4HB PRDX1 HAX1 ANXA2 CCZ1 DDX3X H1-10 FASTK AHSA1 AGPAT2 SH2B1 DAZAP2 SKP1 SRP72 RPL27 EDF1 RPA1 EGLN2 ATOX1 UBA2 TMBIM1 PSMB1 RING1 PRRC2A EEF1B2 CELF1 GANAB GSTA4 RPN1 KPNB1 TRIR PMEL MT-ND3 ATP6V1G1 MRPL33 ANKRD10 TIMM17A TUBB4A FUS SLC3A2 FDX1 GNA11 LOC102724023 RPL11 ANXA11 PLXNB2 CHMP3 COPB2 SRSF4 HABP4 HNRNPH3 TM9SF3 RNF5 STK24 FLNA SRP68 UBE2R2 RPL31 TMBIM6 SRSF1 HNRNPC CSNK1G2 BUD31 RAB11B BACC1 FBXO3 RPS5 PRP4K CIRBP DLD CTDSP2 GRSF1 HSD17B14 DDX6 MRPL21 MT-ND2 RPL4 NACA BCLAF1 UBXN1 MAP7D1 PPP1R12C ZFAND5 XRCC6 GPAT4 RBMX ARCN1 CNPY2 EIF5A BUD23 CTSL RPS18 RPL13A MAP3K6 RPL12 SFPQ IMP4 SPG21 TYR SF3B2 GNPTG FMN1 RPS8 YBX3 RPL18 IFI16 ZMYM2 SEC61B EMC3 RAB5B COQ10B DLGAP4 CHTOP

Column: media-1.xlsx-Muller_Astrocyte-gene
Caption: (Figure 3F). CSIDE then provides differential expression results split for each individual cell type (**SI File 1**)
Genes (1389): PSMD3 BLCAP PAX6 SUMO1 SSR2 PSMD14 MAP3K13 FGF9 COX4I1 KDR SMIM29 FMC1 CERS4 TMBIM4 DCTN2 CELF1 COX6B1 SARNP OGFR PHB1 LANCL1 MAP1LC3B RHEB DDX1 GAMT GAPDH AKAP11 PFKM CHTOP UBXN1 PCM1 UFC1 CDKN1B PTPRA CDC42EP4 RAB1A ERVK3-1 SSR4 REPIN1 TSR3 CPNE1 RNF13 DMAC1 SS18 COPZ1 UBAC1 DNAJA2 TOMM5 GTF3C6 ELOC NELFE NDUFS6 NDUFAF4 PRDX4 APP UBA1 ERH ERLEC1 DNAJC8 HES1 RPAIN SET CMC2 CHD4 BECN1 PTN HDGF RTF2 EIF3F TBCA SH3BGRL SNU13 RBBP4 PCGF5 MRPL28 PSMG2 MGST3 ATP5ME PCYOX1 IGSF8 CNBP SNX5 SLIRP NDUFA2 ZMYND11 SMDT1 ASPH TARDBP SMIM26 SMIM14 AMD1 TBC1D9 AP3D1 ABHD12 C14orf119 SCAND1 EMC2 IRF2BPL RPL23 MRPL21 CAV2 COX8A GTPBP1 RING1 TMEM106C CYB5R1 TMEM167B PSMC6 RAB5B PFDN5 SNX10 MFF SNRNP200 NUCLEOLIN NDFIP1 RNF126 YIPF3 GPM6B RPL7 COMT PDCD5 FBXW11 CNDP2 TSNAX TNKS2 HHATL ITM2B PSMD4 ANP32A SHISA4 PPP1R11 ELOVL5 VEGFB DLD MTPN ATP5PB EMC7 ATP5PO TMEM14C KTN1 YIPF4 CSNK1A1 MPC1 SMARCA5 MPV17 HMGN3 GLYR1 GNPTG LRRC47 BLTP1 GPAA1 PPP4R3B PIGH SCAF11 PPP2CA GTF2F1 TMEM147 GIPC1 UQCR10 YY1 DNAJC15 SYNM SNAPIN VPS29 FBXO2 RPL35 TMEM184B CD151 SIGIRR UQCRQ COX7B ENSA STOML2 EIF6 DYNLL2 AK1 NLGN2 MEA1 YIF1A FAM50A SDF4 CALM2 SRRM1 SRSF9 ANP32E CAND1 LSM3 RANGRF NDUFA1 HSPA13 CNPY2 ILF3 DHX30 PFDN6 COX7C ASAH1 ABTB1 COA3 SPP1 WFS1 FASTK TOMM22 TKT TCEA2 CD81 NTPCR CSNK2B MLST8 MSL1 TOMM20 B3GAT1 ZNF580 HSPA9 ILK RPL36AL RXRB CALCOCO1 WDR6 POLR2L UFM1 ABCD3 MRPL51 DDT PPA2 SELENOS BEX5 NT5C2 PRKACB CANX TSPAN7 THRAP3 ATAD1 PURB DPY30 UBL5 CLPP PHF10 NDUFA10 ARFGAP2 HNRNPC COPS9 EI24 TRIP6 PPP3CB UBE2K DAZAP1 SDHAF2 ESD RNF181 MAPK1IP1L PPP2CB PTMA VBP1 NOL3 TRAPPC6A CDK2AP1 TIMM13 LRPAP1 PRDX6 GSTA4 DYNC1I2 GOLGA7 PDCD6 ATP6V0E2 NARS1 FAM169A PRDX2 ARID1B TAX1BP1 SNX17 SMPD1 TRAPPC1 VAPA ARMCX3 ANAPC5 TOR1AIP2 CTSA HNRNPK PARP6 IFT25 CCT2 MRPS26 CPE RHOA PSME1 CDC123 AKT3 JTB TBX2 WASHC3 MRPL55 COMMD4 PSMB5 PTS XRCC6 PRDX3 SAFB2 GAK SKIC8 HTRA1 ST13 FLOT1 TMED9 MAT2B SIVA1 POLR2E PRAF2 COBLL1 HLF EBNA1BP2 SKA2 APOO CERK YWHAZ PQBP1 ZFTRAF1 NACA CHPF CD63 TUBB2B COX14 PTPMT1 HM13 ATP5MC1 TARS1 H3-3A TCP1 SNRPN TMEM230 PRKRA CLPTM1 MAGEH1 PDPN ERG28 RTN4 FTO PPT1 CKB PNRC2 DYNC1LI2 NAPA DAPL1 DGCR6L PEF1 ATP5MF MRPL13 MED29 EIF2B5 COX5A PIP4P1 TPD52L2 FEZ2 SDHC SNX3 TAF7 STX8 ISCU KIDINS220 GPR137B CCT7 PRKACA SERBP1 CCDC107 DCAF11 LRP10 MCFD2 MT3 ACYP2 LCMT1 CNOT1 PSMD11 EIF4H POLR2G POMGNT1 DCXR TIMM17A LAMP2 FBXL5 CHCHD1 NRBP1 PPP1R2 NUDT21 PSMD6 NAP1L1 PPP1R7 RCOR3 NDUFAB1 NR1D2 ZNF32 UQCR11 TRH MRPL33 OBSL1 AK6 ATXN7L3B SNRNP25 PRMT2 NDUFB3 DARS1 HEBP2 UNC50 INTS11 RBM39 PCMTD1 GNAS CCDC12 NFIA ZSCAN18 PEX19 TNPO1 LGALS3 TIAL1 CYSTM1 MRPL12 SPART RAD21 NCOR1 IGF1R RPS11 SRSF4 MSI1 TM9SF2 RASD1 MTFR1L WDR1 C1QBP METRN ABHD10 PSMA1 ATPAF1 FABP7 GNPAT AAMP BAD SNRPA1 DGUOK HIGD2A NFU1 MRPL54 CCT8 IMMP1L DYNLT1 ABLIM1 AKIRIN1 NDN SNF8 RRAGA BTG1 NBR1 B4GAT1 RCN2 EIF4A2 WASL RAX BNIP3L DUSP1 COX7A2L ABI1 DAZAP2 MT1X SCD5 COX20 GLRX3 NCKAP1 RARRES2 MCRIP1 TUBGCP2 EIF1B SF3B6 GPR108 STK11 TPP1 OGFRL1 SELENOT ARPP19 PITHD1 MLLT1 LARS1 WSB2 PHYH MRPL23 BEX2 MRPL10 MTIF3 INPP5J VPS26B UBE2V2 SUCLG1 C19orf53 FNDC3A IFI27L1 MARCHF6 IFI27L2 HNRNPU EEF1D MRPS33 ALKBH7 ZNF664 APOC1 UBE2I EIF2AK1 MORN2 RCN1 ABI3BP PSMC1 NHP2 NUBP2 RAD23B AIG1 DPP7 MRPL34 C11orf58 MMADHC EPHX1 UBL3 PDHB CCT4 MRPL52 YPEL3 YTHDF2 SEM1 MXRA7 GSTM3 NUDT4 DDX42 TSPAN31 TUBB4A LAMTOR2 NAA38 RABAC1 STUB1 AURKAIP1 NDUFA6 PHYHIPL ATP5MJ APOE LAMTOR1 RANBP1 COA5 PBXIP1 DEXI TIA1 STT3B RAD23A CHMP4B SREBF1 KRT10 SUB1 PSENEN CISD3 CISD2 BABAM1 SLU7 RAB11B CNTN1 LAMTOR4 ELAVL1 STARD10 NNAT VGLL4 UPF1 ARPC1A BNIP3 VPS28 SEC61B PPP5C WDR33 COPE DPM3 SCRN1 FIS1 BEX1 ERGIC3 SLC25A5 MSI2 PFDN2 ATP5MC2 DCTN3 RTCB ATRAID RPA3 TMEM141 PSMC3 ATP5PF BMI1 CTSF CSDE1 SRI SUMO2 GTF2H5 FKBP8 RPL6 HINT2 MAGOH TTC1 NCAM1 ALKBH5 CCND1 PTGES3 TCF4 TERF2IP PNISR SNTB2 SIX3 TSC22D4 DCTN6 PSMB6 LIN7A DNAJC19 FBXL3 SNRPF MRPS21 NDUFC2 HDAC6 WASHC1 ARL8B OST4 CFL2 SMARCB1 AFF4 CUX1 PTPN11 POLDIP2 ATG9A NDUFB9 CFAP36 HADHA UXT SLC1A3 HNRNPA3 LAGE3 SSRP1 IPO7 TCEAL2 SLC25A39 SCARB2 ATG4B ATP1A1 CLTA GPX3 RAB10 FDX1 COPA IPO13 RDH11 RORB PSMF1 CD164 TCEAL4 SAP30BP MXI1 SSR1 WASF3 FAAP20 PIP4P2 SMARCA2 NBDY MZT2A ATP5F1E RASSF4 PSAP NQO2 ETFB EID1 TIMM10 AGPAT1 TTC3 RNASEK TXNDC15 MRPL24 XRCC5 EIF2S2 ARGLU1 HMOX2 CHCHD2 SURF1 BOLA3 YAP1 ATP5F1B CLK1 AKIRIN2 GLG1 MYL6B VPS4A SNRPD3 RER1 NDUFV1 NUCKS1 CREBZF TXN2 MOCS2 MARCKSL1 NDUFB4 RCAN2 CCND2 TMEM208 TADA3 MAX TSR2 QRICH1 FUBP1 TTC19 RSL24D1 DYNLRB1 GPR37 PPP6C MRPS11 TMEM9B PTRHD1 ARF5 UQCC5 RPN2 LNPEP TXNDC17 ILF2 CA2 UBE2N USO1 SLC25A4 PABPN1 ARHGEF7 PFDN4 CDIP1 KIAA0319L TMED10 GDI2 CYB5B RABEP1 SNRPD2 TF MT1F KHDRBS1 ARIH2 VTI1B WDR13 SDHD ADH5 SYNCRIP PDLIM5 TMEM160 RAB7A SLC2A1 RNF145 MDH2 ENOPH1 RNF187 GLUD1 PIN4 ATP6V1E1 OAF TBL1XR1 CSNK2A1 NDUFB10 NDUFA5 LGR4 MAPK3 NOTCH2 SURF4 SERGEF NDUFS7 ATP6V1G1 PSMB1 PRELID1 TANC1 CDC50A LSM4 SPCS2 C1orf122 PRKCSH PIK3C2A TRMT112 HDAC2 OAZ2 VEZF1 ABHD2 HNRNPUL2 NDUFA12 ADI1 COQ4 TMED2 AKR7A2 SF3B5 EIF3I PMPCB PSMC2 SRP72 SNRPG DBNL SF3B2 C12orf76 CACYBP FAM32A VKORC1 SRM ARFRP1 KPNA1 IPO5 RAB11A OCIAD1 H3-3B PNN GPS1 MAF1 MKLN1 PRP4K KIAA0232 ATP6AP2 ERI3 MPC2 LDOC1 PHB2 SELENOH SMIM7 ARHGAP21 FBXO21 PSME3IP1 LAMTOR5 ETNK1 PUF60 TMEM126B POLR2K HSD17B4 ASH1L CHMP2A JKAMP FKBP3 CRYM VMA21 EIF3G ERCC1 GTF2A2 AHCYL1 TCEAL7 DUT PCNP HIGD1A F3 HTATSF1 POLR2J UBE2Z RTRAF SYT11 UBE4A TSPYL1 N4BP2L2 LMBRD1 EDF1 RBBP7 FXR1 MTCL1 USP33 ATP2B4 ATP6V0E1 UBE2M PEA15 MRPL57 TOMM7 LSM1 PPM1G NDUFB2 SNX1 PNKD COXFA4L2 NCOA7 LUC7L SRSF1 NUPR1 DLGAP4 MARCKS SLC30A9 APEX1 UBE2H HAGH CETN2 NFE2L2 CDIPT KGD4 SLTM SSB CCT5 GTF2I SERPINB6 TECR NDUFS4 SUPT16H HSBP1 TM2D1 CSE1L NUDT16L1 ECHS1 API5 ETFA HNRNPD GLUL CCNL2 PDK2 SDR39U1 STRAP NAXE SAR1A IRF3 PGRMC2 BOD1 UPF3A PPA1 TM9SF3 TMEM205 CLCN3 ZRANB1 ATOX1 FOXO3 CTDSP1 GGNBP2 ATP5F1C SAE1 ZMAT2 PALM TTYH1 SLC25A1 SEC62 IDH3G C9orf78 TOMM40 ATP5MC3 SEC11A BEX3 DNAJC10 WIPI2 PCBD1 ARL1 AKAP8L EXOC7 PTOV1 SPSB3 STMP1 GNG5 ANAPC16 APRT GPS2 UBR5 ATG12 DNAJC7 HCFC1R1 SPINT2 PSIP1 MRPL20 NIPSNAP2 EMC3 CUTA RHOC FEZ1 ME1 GHITM AMZ2 RTL8A CIAO1 PAIP2 ENY2 ADD3 CNN3 TMEM59L KIF5B ATP6V1C1 NDUFA8 NDUFA11 CDC34 MRPL41 HES4 TM2D3 PSMA4 ADRM1 H2AZ2 IPO9 CAMSAP2 DPYSL2 LINGO1 WRNIP1 UBE2D2 UFD1 HSD17B12 UQCC3 METTL26 STX7 HMGN2 TCEA1 AP1B1 RBX1 CENPX SLC39A6 PYURF ANAPC11 SPAG7 KLHDC3 NDUFA3 WIF1 TOLLIP PMVK SEC61G NDUFAF8 LYPLA2 PKIA USP47 TMEM183A RHOBTB3 ZFR PHPT1 SUCLA2 CCDC124 ATG3 PJA2 DBI TAF9 RAB14 BSG LSM7 CKAP5 FKBP9 SYF2 GADD45GIP1 TRAPPC12 CFDP1 PUM1 MORF4L1 SSNA1 COMMD7 EIF1AX COPS8 TMEM258 PSMA2 CAPZA2 RPS25 MKKS BCAS2 GPSM1 SNRPC CD2BP2 CUEDC2 ATP5IF1 CALM1 POMP ANAPC13 ISCA1 DAD1 CHST2 TUBB ATP1B2 ACADM EMC6 NCBP2 PYCR2 CYC1 EMC10 BLOC1S2 STX16 NDUFA13 SCP2 TRA2B TNIP1 DUSP23 DKK3 COPB1 TIMM23 MRPL36 RUVBL2 TALDO1 TMEM219 SZRD1 SPON1 SNRNP70 UGP2 MAPK1 ADNP MAPRE3 EIF3K LUC7L3 SCOC SHARPIN MRPS34 NUMA1 ZFAND3 THRA SRP14 PGRMC1 SERF2 CIRBP RNF11 UBE2G1 HMGB1 HNRNPR UBE2Q1 HIF1A PMM1 TMEM59 EIF4EBP2 EIF4G2 COX6C TMEM132A SEC11C MRPL43 TSPAN3 CHMP2B ANXA7 LARP6 MAGEF1 SSBP2 SOD1 SAT2 DPM2 C18orf32 BASP1 RPRD1A PI4KB RPL24 NAP1L5 PAXX FAM168A GALNT1 DNAJC4 CLU TMBIM6 ZC3H15 TMCO1 SRSF3 NDUFAF3 MAPT CHLSN FARSA NEDD8 RAN NTRK2 CP PRCP PGAM1 TFG STAG2 MYG1 NDUFB11 NAA20 TMT1A PSMD2 AKT2 PTP4A2 SF3B1 BTF3L4 RAB6A AKR1A1 SRSF10 TMEM167A BUD31 DIO2 KIAA1191 PSMC5 PET100 MRPS23 SELENOF SYPL1 INPP5F KDELR1 TMED4 FBXO11 RNF7 MGARP NT5C NDUFC1 DDAH1 ZNF706 PCSK2 PDAP1 CPSF6 IER3IP1 SNN ERP29 LIMCH1 PPIA PSMD7 SF3A1 ABHD17A PSMB2 GTF3A SSBP1 SLC25A33 NONO MRPL22 FUNDC2 UBE2B PRKDC SORT1 UQCRC2 POLR2I SGTA UBXN6 PDZD11 MRPL27 H1-0 TUFM NME3 NFIB SSR3 GRHPR UBR3 DHPS LGALS3BP NRCAM BUD23 CHMP5 GPM6A TMEM47 CDV3 VPS26A TRIR ACOT13 DRAP1 RBM17 POGK TCEAL9 MRPL18 SESN3 COL4A3 CAPZB PARK7 NDUFS5 ZFAND6 GCSH PPM1A SMIM19 MRPS7 PRDX5 RHBDD2 PAIP1 BANF1 RWDD1 MRFAP1 EPM2AIP1 TNS3 SORBS2 HNRNPA0 CIB1 TMED7 RUSF1 COMMD6 SCYL1 B3GAT3 PSMB3 CADM1 EIF3M MTFP1 RPS14 WDR83OS CLEC11A MRPL4 COPS2 YWHAE TCEAL8 MAB21L1 CAPRIN1 FBXO3 LSM10 TCEAL3 SEC22B PLEKHJ1 C15orf61 ATP6V0D1 ACP1 SNRPD1 TRIM2 ZNF358 GANAB PCBP1 SLC38A3 ATXN10 VPS39 DBP RPL27A CGGBP1 SLC25A11 ZNHIT1 TMEM33 DHX9 PRPF31 MRPL40 PAPOLA PEPD DYNLT2B PSMB4 UROD SEC13 EPS15 MBD6 LAMTOR3 CPEB4 MTCH1 MZT2B SC5D NENF FBXL15 GPBP1 PFDN1 ABAT FNTA CKAP4 ARPC5L OTUB1 RBCK1 ATP6V1D FAM91A1 SPIN1 ZNF428 MBNL2 COX17 SRA1 SELENOP LETMD1 ATP6V0B SERINC1 PSMD12 STAU1 CAMLG AUP1 TIMMDC1 CLNS1A ROMO1 RBM42 IRF2BP2 RNF146 VIM QKI UBE2E1 BRI3 NSMCE1 NDUFB8 HNRNPUL1 RNPS1 UROS RALY CCT6A COXFA4 BEX4 CUL3 CRABP1 MAP2K2 ID2 TUSC2 NUTF2 CCS AHCYL2 EPB41L2 TRAPPC3 ATP5MG KAT8 TSG101 POP7 NDUFB6 PAFAH1B2 COPB2 TBCB IMP4 CYCS NDUFV3 ECSIT HNRNPH2 ELOB VAMP3 DDX6 CTNND2 TIMM17B CFL1 RAC1 RNH1 SMS HSPE1 RPA1 PA2G4 UBE2V1 POLD2 VDAC2 AKTIP EMC4 S100A13 EMD TAOK1 TRAPPC2L MYO6 GNG7 ARHGAP5 ATP5PD WDR45 HNRNPDL TMEM256 MRPS18C
